Paper: PMC8367755
Gene lists read by software from the paper's tables and supplementary files (Rummagene). Names were converted to human gene symbols, whatever the organism studied; row order is not kept.

Column: main.nxml--Marker
Caption: Confocal microscopy results are summarized in **Table 1**  Summary of confocal analysis of control E12 MLPCs, E12 AT2-like cells and SAEpisSOX17CK19SpikeSpike 1ACE-2SPCTERTEpCAMCD26TM4SF1HT2-280AGERCAV1Aquaporin
Genes (8): CAV1, DPP4, KRT19, TERT, AGER, TM4SF1, SOX17, UCN3
